Paper: PMC3983603
Gene lists read by software from the paper's tables and supplementary files (Rummagene). Names were converted to human gene symbols, whatever the organism studied; row order is not kept.

Column: srep04655-s1.pdf-2-Query
Caption: Supplementary InformationSREP-13-05332A SI
Genes (41): ERAP2, NUP37, ARG1, ACO1, SEC13, PGM1, SMC2, MIF, CEP192, SMC1A, SLC4A8, PSD, MCCC1, SEH1L, PGM2L1, NUP133, NUP43, PXK, RAD51, SMC3, LNPEP, NUP85, PGM2, SMC6, AGMAT, PSD4, SMC4, SLC4A10, PPOX, PSD2, TDRD3, DHX15, TAF9B, ACO2, ARG2, ACACA, NUP160, ACACB, NUP98, NUP107, TAF9
